Paper: PMC4192339
Source: Rummagene, which extracts columns of genes from supplementary tables. Genes are given as human symbols even where the study used another organism, and not in the table's order.

Column: 13046_2014_Article_83.nxml--Unnamed_0
Caption: and mounted on super frost slides. These were deparaffinized, rehydrated and peroxidase blocked (3% H**2**)  Methods for the detection of immunohistochemical expression of the tested markersretrievalAREGEREGVEGF-CVEGF-DVEGFR-3Hif-1 αPTEN
Genes (5): FLT4 VEGFD PTEN EREG AREG
